Paper: PMC11344859
Gene lists read by software from the paper's tables and supplementary files (Rummagene). Names were converted to human gene symbols, whatever the organism studied; row order is not kept.

Column: 41598_2024_70665_MOESM4_ESM.xlsx-Sheet1-Supplementary_Table_s1_List_of_upregulated_and_downregulated_genes_in_RNA-seq
Genes (454): AANAT ABCB1 ACKR5 ACVR1C ADA2 ADAMTS2 ADAMTSL2 ADIRF ADRA2C AFF3 AGAP2 AK5 AKAP7 AKR1B10 AKR1B15 ALK ALPG ALPK3 ANKRD62 ANO2 ANXA8 AOC1 APCDD1 ARL5C ARMH1 ASPRV1 ATF7IP2 ATP1A2 AURKAIP1 B3GAT2 BAAT BACH2 BAIAP2L2 BCL11B BCL2 BCL2L14 BEST4 BSND C10orf143 C12orf56 C14orf39 C19orf81 C1QTNF12 C1QTNF2 C20orf144 C4B CA9 CACNA1A CACNA1F CACNA1I CALCB CAMK2B CAMKV CAMP CAPN13 CATSPERH CAVIN4 CCDC171 CCDC183 CCDC30 CCL2 CCL20 CCL27 CD207 CD8A CDH2 CDH8 CETP CFAP65 CFAP96 CFI CHCT1 CHRDL2 CHURC1-FNTB CILP2 CKMT1A CKMT1B CLDN14 CLDN18 CLDN22 CLDND2 CLEC18A CLEC2D CLEC4F CLIC6 CMPK2 CNTF CNTNAP2 COL25A1 COL6A3 COTL1 CRB2 CRHR1 CRIP3 CSF1R CTRL CUZD1 CYP21A2 CYP39A1 DDI2 DERL3 DLX1 DLX3 DMD DMGDH DNAH2 DND1 DRAXIN DSG3 DUSP15 EBF2 EFCAB8 EFHB EFNB2 EGFLAM EIF2S3B ELAPOR1 EN2 EPHA7 ERC2 ERFL ERICH5 ESRP1 ETNPPL EXD1 EYS FAM162B FAM186A FAM187A FAM20A FAM53B FAM90A1 FBXO39 FCGR3B FGFR2 FHDC1 FKBP1C FLG2 FLT3LG FNDC8 FOXD4L3 FPGT-TNNI3K FREM1 FRMPD1 FSCN2 FSD1L FUT5 FZD8 GALNT3 GALNT6 GCM2 GCNT4 GCOM1 GDF1 GGN GGT5 GJA9 GKN2 GLP2R GNG2 GPAT2 GPBAR1 GPR55 GPR85 GPRC5D GRAP GTF2IRD2 H1-4 H2AC13 H2AC16 H2AC20 H4C11 H4C9 HDAC9 HES2 HESX1 HFE HIPK4 HOXD11 HPX HRG HS3ST3B1 HS3ST5 ICA1L ICAM2 IFITM10 IFNL3 IGFALS IGSF10 IL21R IL23A IL24 IL7 ILDR1 INA INPP4B INSL3 ITGA10 ITGB1BP2 KCNAB1 KCNF1 KCNG3 KCNH6 KCNIP2 KCNK12 KCNK7 KCNMB4 KCNQ1 KCNQ2 KIAA0408 KIF19 KIF4B KIT KLF14 KLF2 KLK13 KLK15 KLRG1 KRT81 LANCL3 LCA5 LDHAL6B LFNG LGALS4 LGI2 LIME1 LOC107983987 LRP2 LRRC69 LRRC74B LRRIQ3 LRRN4 LSP1 LXN LYLDT1 LYPD1 LYZ MAMSTR MAP6D1 MAP9 MARCO MBNL3 MC5R MCOLN2 MEF2B MEF2C MMP25 MRGPRF MSX1 MT3 MUSTN1 MYB MYBPC2 MYBPH MYH7B MYL3 MYLK2 MYPN NAALADL1 NANOS3 NEDD8-MDP1 NEFL NEK5 NKX3-2 NLRP9 NMUR1 NOTCH2NLB NPFF NPIPA3 NPIPA5 NPIPB6 NPIPB8 NPPC NPY4R2 NRN1L NTSR1 NUTM1 NUTM2G OMG OR10A2 OR10AD1 OR10G3 OR2A42 OR2A7 OR2T33 OR4D1 OR5AS1 OR5H1 OSCP1 OTP OTUD7A P2RX2 PCDHGA4 PCDHGA8 PCDHGC4 PDCD1LG2 PDE7B PER2 PGBD5 PIK3IP1 PJVK PLA2G4C PLA2G4F PLAC1 PLAC9 PLCB2 PLCL1 PLIN1 PLPP7 POTED POTEI PPP1R14C PRB3 PRDM7 PRELP PRICKLE4 PRR15L PRRT1B PSG3 PTX3 PYGM RAB41 RAG1 RAMACL RAPSN RARRES2 RASGRF1 RASIP1 RASL12 RBP5 REELD1 REEP1 RGN RNF112 RNF152 RNF180 ROBO4 ROPN1B RP1 RRH RSPH10B RSPH14 RSPH4A RUNDC3A RUNDC3B RYR3 SATB1 SCIN SCN3A SCUBE2 SCUBE3 SDS SEC14L6 SELL SEMA3D SEMA4A SERHL2 SERPINA10 SERPIND1 SFTPC SKOR1 SLC15A1 SLC22A25 SLC25A47 SLC30A10 SLC35F1 SLC47A2 SLC4A5 SLC5A10 SLC7A8 SLCO1B3-SLCO1B7 SLX1B SMC1B SMTNL2 SOHLH2 SORCS2 SOWAHB SOWAHD SOX5 SP140 SPARC SPATA1 SPATA32 SPDYE10 SPDYE9 SPIN2A SPRN SRMS ST6GALNAC5 ST8SIA6 STAR STUM STX11 SVOP SYCP3 SYNC SYT2 TAFA4 TBC1D3I TBX1 TBX19 TBX20 TCF21 TEKT3 THSD8 TIAM2 TMEM171 TMEM191B TMEM225B TMEM278 TMEM31 TPH1 TRIM31 TRIM6-TRIM34 TRIM72 TRPM6 TSPAN32 TTYH1 TUBB1 TVP23A TXNDC2 URGCP-MRPS24 USHBP1 VCF2 VMO1 VSTM1 VSX1 VWA2 VXN WIF1 WNT9B XAF1 XDH YY2 ZBED2 ZC3H10 ZFP2 ZFP57 ZNF442 ZNF470-DT ZNF491 ZNF501 ZNF506 ZNF556 ZNF582 ZNF610 ZNF624 ZNF649 ZNF682 ZNF732 ZNF790 ZNF816-ZNF321P ZNF844 ZSCAN23
